Source: Rummagene, which extracts columns of genes from supplementary tables. Genes are given as human symbols even where the study used another organism, and not in the table's order.

Genes (314): DAPL1, CCT2, QTRT2, ABCB11, ICOS, P2RY14, ERI1, DCK, TYMP, RNF146, ABHD17C, DTWD1, SLC29A3, PLCB2, ARID3B, CAMK1D, CD46, NIBAN1, KMT2D, TFAP4, FKBP8, IRF4, SST, CCR2, RETREG3, SEC24C, DPM1, WDR45B, MRPL24, CCDC88C, TARDBP, PLAC8, SLAMF1, STAT3, MS4A1, UCHL3, FPGT, PHTF1, CALM1, KPNA3, SKA3, MVK, CARD6, UBE2O, CGA, KAT2B, SUSD1, SSR2, PERP, MCM7, SDC4, PAPSS1, IGFLR1, HOMER1, FCRL3, RFESD, ACTN2, HAVCR1, PER3, AKAP8L, CCND1, SECTM1, BATF3, TXNDC2, NR1H4, CDH17, FCGR2B, FARSA, ZCCHC4, ERGIC1, NCKAP1, HERC4, NRP1, POU5F1, KRTAP17-1, NBAS, SELP, BRD7, CHRNA2, CMTR1, KIF11, SERPINB9, L3MBTL3, COL6A6, CAMSAP2, CCL7, NEDD4L, CXCR2, TEDC1, DUSP1, ACOT13, CRIPTO, RGS16, MDM2, MVP, TDP1, TNNC2, ADAMTS6, GRAMD2B, RCSD1, CD63, KLHL5, NQO2, ITM2B, B3GNT8, GPR83, SCML1, DBF4B, RBM48, FTH1, KRT12, NAGK, PITX2, TDRD7, ADCK2, CCDC171, TUBA4A, NPNT, RBM42, CRYM, RRAS2, MRPL28, PRR5, RBM33, EHD4, PCDH19, ATF4, RDH14, SH3PXD2A, MPC1, CD226, PPIF, GALM, RPL38, GUCY1B1, ADHFE1, NLN, DNAH5, TRIM44, DDX55, SLC30A4, TRAM2, CDS2, CCT6B, HSPH1, LYRM4, SCARF2, HLA-DMA, RLBP1, ETS1, NME6, NIT2, PRDX5, RBM14, USP12, GNAO1, FXR2, NAMPT, RHOH, MPLKIP, SMDT1, MMP25, TMEM125, TRMT1L, VMA22, MSL2, SNRPA1, DGCR8, LEMD1, UBE2H, MSH3, S100A4, IFI44, DNAJB12, STX10, TLR2, CDCA3, S1PR2, ZRANB2, HSPD1, CXXC4, CCDC152, NUDT5, ANKRD12, SAE1, ZYG11B, MTARC2, LBH, B4GALT7, ZNF821, GSR, ADCY7, TNS4, AFG1L, NEFM, DNAJA1, KLF12, PHYHD1, CNOT6, GTF2B, KDM5B, DHCR24, HDAC9, TUBG1, ZAP70, IL10, BTG1, SSBP2, FAM117A, SCML4, ZDHHC23, DGUOK, YTHDC1, OR6K3, B3GNT2, ELP1, LIPC, PLBD2, VIPR1, MBD1, FAS, SLC8B1, C9orf152, IFT80, IGHMBP2, FBXO15, FOS, CXCL2, GPR68, TAFA2, SPACA9, OLFML2A, SOAT2, MAGI1, CTSO, ZBTB20, TMBIM1, ARRB1, PDSS2, MTERF3, TMEM87A, TG, PLN, MBD3, GSK3B, MCMBP, IFI27L2, IKZF1, EMID1, FMO3, EZH2, CCNA2, ZCCHC18, SLCO3A1, CREB3L2, GLIS2, RCAN1, TACC1, GNB4, MPP2, AKT1, RPL18, SCARB2, PIGP, INPP5F, NUP160, ADK, SPAG16, KIF15, ABT1, IFNB1, KCNK4, NEK3, SMAP2, LARP7, ST7, HMMR, THBS2, CLK4, SELL, ZMYND8, RAB3B, EPHX2, HNRNPAB, LRIG1, CD2AP, STK39, SPATC1, IP6K2, TLN2, MAGI3, ADGRL3, OIP5, P2RX7, ZC2HC1A, SIGLEC5, IL1B, RMDN1, PPP4R2, AKNA, FBP2, PTPN12, DDB2, KREMEN1, TMEM126A, LZTS3, IL22RA2, NR4A1, HOXA9, DAXX, PSMA1, SEC16B, CDKAL1, ALDOC
Column: 41467_2021_22975_MOESM7_ESM.xlsx-4_Genesets_used-Unnamed_90
Caption: the core eTreg cell genes, including BATF, CCND2, CCR8, TNFRSF18, and VDR, (Supplementary Data **4**)  Supplementary Data 4

Genes (310): ECM2, PLA2G2E, TIAM1, GPM6B, TCF7, F2RL2, CD7, NANS, DBT, TJP1, LAP3, ARMCX2, MSRB3, CALN1, CXCL3, TMCO6, B3GNT9, RCBTB1, NPFF, ZNF551, DEPDC1B, STX2, FAF1, SELENOM, MEOX2, SOS1, ACADSB, CBFB, KIF11, TRAF3IP3, CAMK2N1, SMC6, PODXL2, ANKRD6, GADD45B, NUDT7, MINDY1, RSPO4, LAX1, SP1, PEX19, HIPK2, CNOT11, BIRC5, RELB, PSMB2, ACSS1, STX16, RPP25L, GFAP, LMO3, JUNB, TARS1, ZSWIM4, RNF167, CCT3, SUB1, ZCCHC9, CMTM2, CYSLTR1, SLC25A19, LSP1, MVP, LRIG3, CCR2, HNRNPAB, MARCKS, TRIM13, BSCL2, SMIM3, MYO16, TOP1MT, ZNF697, CCNY, TIPE1, MDC1, SGSM3, SLC11A1, STX7, PRAF2, MGAT3, PDCD1, CYLD, SLC61A1, RAD18, PRPS1, TTF1, POLD2, OGDH, DDX5, TPPP, LDLR, CCDC33, PIM1, SYNDIG1L, SCRG1, FANK1, CLTC, SUMO4, TANC2, POLR2E, EDEM3, CCRL2, CLCA1, PCNT, LDLRAD4, PDCD2, GLRX, PLAC1, GPR83, AAAS, RPL23A, CHCT1, NRN1, PCLO, WDR47, NCK2, RFFL, MKNK2, ODAM, SH2D1A, NME6, TLL2, CENPO, RAB11FIP3, PTGER4, TSPAN13, C2CD2, DNAI4, PDZK1IP1, MATN2, OLFML1, ACOX3, PMEPA1, WDCP, MYO5C, AP2M1, SLC1A6, SMAP2, KLHL35, DHRS7B, FKBP1A, TNKS, MBNL3, PLEKHA1, MROH1, WDR74, GAL3ST1, PLAGL1, MASP2, MPO, METTL3, MREG, BTNL9, PPP1R3F, RPL30, HLA-DRB4, NPDC1, ACVR2A, OGFRL1, CYBRD1, NTRK3, NEK6, MRPL24, ISG15, BTBD7, C3orf38, TRMT6, NCKAP1, ATM, CHRNB2, WSCD2, KLRG1, ZBTB21, ZSCAN20, NR3C2, API5, MRAP, MLH1, PGM2L1, SERF2, STT3B, DOLK, DGKZ, MRPS14, CCDC28B, APEX1, SPATS2L, ATOH1, OSBPL3, RNASEH2B, CASP3, STARD3NL, NT5C2, CD79B, RAPGEF5, TNFRSF8, CCL3, NTN4, RHD, ALK, ARSI, GSN, TNFRSF19, KCNK13, CRADD, CCDC15, GLS2, STK32A, SPAG9, ATP5F1A, LGALS3BP, PTPN12, COX6A1, CENPT, NUCB2, NCOA6, SELENOK, NACC2, LONRF3, MYO1G, RNF7, IL1R2, ST6GALNAC2, ACER2, TTC3, CYSLTR2, CNNM2, B4GALT5, LIPF, PHTF1, PGAP1, DNMT1, LYZL4, TREX1, COCH, HDGF, REC8, INCENP, HPS4, UPF3B, TROAP, CDA, SLC38A5, TPBG, MTPAP, EEF1E1, TFF2, PITX2, MGP, ATP8B4, HIPK3, CHEK1, CPNE1, CMTM5, NPTN, YIPF2, TMEM131, IFNA8, DARS1, SOD3, ETFB, ARHGAP12, AKR1D1, RAB20, ARMCX4, RGL1, PLPP6, ATAD5, TRIO, PROCR, GPAT4, DLX4, SLC15A2, ZNF572, BRWD1, IL22, CCS, MORC3, ZNF215, RPL36A, KLF13, RPE65, FAM111A, TRPM4, XPO1, CTPS1, CHAF1A, SLC26A11, BCKDK, GLA, CCT8L2, CCDC122, NUSAP1, FECH, SRL, MYOD1, DGCR8, KSR1, CDH1, ZBED3, TOB1, ELMOD2, CNOT2, PLCXD2, GSTO1, POMT2, TRIP10, SERPINB1, ISCU
Column: 41467_2021_22975_MOESM7_ESM.xlsx-4_Genesets_used-Unnamed_91
Caption: the core eTreg cell genes, including BATF, CCND2, CCR8, TNFRSF18, and VDR, (Supplementary Data **4**)  Supplementary Data 4

Genes (321): SPG11, ALDH3A2, TFIP11, UQCR11, ZC3H18, ANKRA2, CLN6, GP6, C1S, PGGHG, RSRC2, ACOT13, DSTN, CFAP263, DNAJC11, PARP12, ZNF493, RBPJ, ANKH, ZNF414, CDK3, MEF2C, PAG1, STX2, CXCR3, PYCARD, MS4A6A, EIF2AK4, MTMR3, PPRC1, UBL5, ADCY1, DYNLL1, FSD1, FGL2, PHLDA3, SAG, MDC1, ATF7, SYT17, PTP4A3, UBASH3B, CD8B, RANBP6, CNGA2, TLCD1, PRR3, RRAGD, CASP7, TNFRSF4, CCDC97, C3orf18, H1-0, TNFSF10, GTF2F1, RHCG, SEL1L, GLE1, PIMREG, ATF5, PTPN4, MS4A1, CDC14A, SECISBP2, CAB39L, POSTN, SEMA4B, ACTL6A, XAB2, SPACA1, MRC2, ROCK1, ARV1, CTNND2, MYPN, SLC1A4, GM2A, RBAK, ITM2C, IL33R, IPO8, HJURP, STX10, PPIL3, CLPX, DIO2, KIAA0232, TTPA, TMEM165, DENND2A, EPHX3, SIPA1L1, CNNM3, SPINDOC, MCC, SH3KBP1, RPL14, SNX9, TMT1A, CARD10, FOXP1, TNFSF14, CENPH, GPBP1L1, SOX11, CCDC152, IDH2, CD79B, SLC15A3, ZC3H7A, STMP1, OTULIN, FBH1, PTGR1, CUX2, ACTN2, CCT5, C8orf48, EBF1, PAGR1, GCSH, RARS1, RFLNB, HOXB6, HAX1, GOLGA1, CETN1, TMEM86B, NUP153, TUBB2A, SP6, BUB1B, HSD17B1, NOP16, KCNMA1, USP1, GPRASP2, DTD2, FHIP2A, CASP8, IL4I1, ZNF92, EIF3K, NCMAP, EHD1, MRPL37, AVPI1, TRAF4, DPY19L4, AKAP6, RAMP1, PLEKHO2, SMC5, AGO2, ABHD4, FAF2, THOC7, FSCN2, NSMCE1, ADORA2B, CPE, RAB4A, TMEM184C, DHX33, SMAP1, DLG5, CELF4, NFAT5, LEPROTL1, FAS, CSNK1D, UTP15, STK25, UBLCP1, HLA-DRB5, IZUMO1R, EHBP1L1, ITGB3, ARHGAP15, GZF1, APOF, CTLA4, POGLUT2, HCN3, MTPAP, MBD5, PLEKHF2, CDKN2C, ANAPC2, CAV2, UPK1A, CYP11B1, CDPF1, ZBTB20, IL11RA, H1-2, CHCHD7, OAS2, SPATA16, UFL1, SKP2, ZBTB18, SERPINB6, MRTFB, ARFGAP1, NDUFB2, SPDYA, ABHD17C, CCNK, ERRFI1, SURF4, MMP9, GRM5, ACSS1, SFN, CCDC157, RNASET2, WDR45, SGSH, NEU3, ANGPTL1, PELI1, SATB1, AS3MT, PADI2, HLA-C, DNAAF11, SGTB, SMAD4, ACADVL, LGALSL, NUDT1, BCO2, MAGEH1, SYCE2, GADD45G, SSR2, SAR1B, ARAF, MIB2, IL4R, CDS2, FLNB, BDH2, DUSP10, FAM81A, GKN1, LMO4, PROCA1, CXCL9, CSGALNACT1, KIF4A, PCDH19, CDCA3, OASL, PHF3, CD3E, KLRC2, CHRNG, CMTR1, SLC11A1, NARF, TINAG, AP1S2, SPATA6, EDARADD, SLC27A3, TINF2, MXD4, TXLNA, ZBTB33, SLC5A1, DHRS7, LCLAT1, EPX, SAMHD1, XRCC1, SP9, TSR1, ERP29, AHSA1, ATAD2, CRLF3, HMGA1, TXNDC15, DCTN5, PTGS2, ZNHIT2, MALL, C11orf58, PLPP1, TGIF1, TDRD7, ELOC, GOT1, TPX2, MORF4L2, PNKD, CMTM7, DRAM1, FAM241B, RNF187, DLGAP5, S100A10, VOPP1, ARHGDIG, MARCHF1, MMP20, UGDH, ECHDC2, CAPN7, STARD7, REG1A, TUSC2, TULP3, POLQ, IL6R, TBX21, DDX3Y, TMCO5A, ZBTB25
Column: 41467_2021_22975_MOESM7_ESM.xlsx-4_Genesets_used-Unnamed_92
Caption: the core eTreg cell genes, including BATF, CCND2, CCR8, TNFRSF18, and VDR, (Supplementary Data **4**)  Supplementary Data 4

Genes (311): SLC39A4, IGLL1, CRCP, USP22, IKZF4, ADCY6, BMP7, PWP2, CCR7, STXBP1, TUBGCP5, PER3, SLC1A5, AURKA, ELMOD3, ACO1, RTN1, FMNL1, CD99L2, PRPF8, ATP6V1F, DAB2, F13A1, CD55, TGFBR2, ELF4, PCBP4, POU2AF1, APOL1, CCNY, FGL2, CAV1, CASS4, DSTN, JAK2, GP9, CITED4, ARHGAP22, EBI3, ST8SIA5, FAM53B, PLA2G4A, SLBP, SELENOP, TDRD9, CENPI, OBI1, SSBP1, KRAS, INO80D, SNX3, APLP1, KANSL1L, GRN, GTPBP6, AKR1B1, TAF13, FAM168A, CMKLR2, TYW2, KEL, RGS1, LGALS12, ARL2, DNAJB13, ZUP1, SLAMF1, STK36, PELP1, LIMA1, MRPL48, RAB21, CAMK1D, GTF3C6, ODC1, CFAP410, SPATS2L, PIAS1, SKAP2, CHRDL1, CHRNA10, CBX7, LPAR1, OLFML2B, REPIN1, SLC6A4, TPGS1, NETO1, CD151, ITIH5, LUM, WDR18, CD72, MYBL2, REC114, BRINP2, RAP2C, ZFP64, PDE4D, CDC27, LRTM2, TAF15, MRPS28, CHD9, DAPK1, RERE, SH3TC2, SNX30, ADAMTS3, HTR2C, METTL1, SERINC3, PHACTR4, GPR161, CEP135, LIX1, C9orf78, KDM6B, C1orf105, ITGAX, CRIPTO, BPIFA3, ARRB1, WRN, NR4A2, ASF1B, RFX7, CCDC186, TRMT112, CCR1, PTPN22, PATJ, SLC35F2, IL22, MTRR, SIK1, CCL13, MAST3, TLX3, METTL8, ACADSB, CIDEC, PBX3, AAMDC, TIMP2, RPL7A, CCDC148, SLC5A1, NUB1, PTPRM, ENTPD1, FCRL1, XCL1, SYCP3, MAFF, MIER3, RBBP8, SLC38A10, PACSIN3, ISYNA1, SIRAL1, CORO2A, MXD1, CLDN17, BCL2L14, GTPBP8, RNASEL, ROM1, DDX4, BAZ2B, C14orf39, AOAH, CEP192, RUVBL1, CNST, BET1, KLF4, GPHN, BCO2, SNX10, CD82, PCLAF, AP1S1, ACOT7, ANXA1, PCSK9, RABGEF1, MRPL47, PINK1, IGBP1, OGA, NKPD1, TSHB, ACTL6A, ST8SIA4, MYO6, VPS11, MAP3K8, CA3, PSMB8, TTLL3, REM2, RSPH3, NFYC, PLCE1, HP1BP3, RWDD3, UTS2R, AK3, APOBEC3B, PMAIP1, CTSS, ZNF276, HYAL2, CD46, NFATC2IP, SWAP70, MYH10, KIAA0930, ATP5F1A, TRAFD1, TMEM232, GPX7, TRIM5, TMEM63A, HMGA2, SLC29A4, DDC, GPR174, TCF7, FXYD2, LYSMD2, ECM1, PGM2L1, KY, SRGAP3, LYST, TSPAN10, AOPEP, IGSF9, C1GALT1C1, HLA-DPA1, CREG1, PCNX1, GNA13, SENP8, CDK5RAP2, EMC3, CCL2, CYFIP1, ETAA1, LCMT1, SLC5A3, MRPL24, MCL1, TMBIM1, FLVCR2, ZNG1A, TSPYL4, RHOQ, PHACTR2, CARD6, HSPB2, AARSD1, BARX1, SECTM1, CDC42BPB, VCL, COX8A, UBE2B, GARRE1, DLGAP5, PDXK, TMEM107, MST1, LHX2, ADAMTS1, NHP2, LPAR6, CLEC5A, TPX2, NPAS4, ZNF319, TIMM23B, HLA-F, CCDC80, CP, TRANK1, HLA-DRB5, DDI1, HERC6, CCDC28B, GCNT3, FGA, MRPL13, AGBL4, BBS4, JUND, SAP30BP, IL12RB1, DPP3, ZNF865, STK16, GBP2, NDUFC2, BANF1, TNFAIP8, C6orf89, IL2RA, HCRTR2, ZFAND6
Column: 41467_2021_22975_MOESM7_ESM.xlsx-4_Genesets_used-Unnamed_93
Caption: the core eTreg cell genes, including BATF, CCND2, CCR8, TNFRSF18, and VDR, (Supplementary Data **4**)  Supplementary Data 4

Genes (316): DESI2, UBE2I, CCR4, PLK4, TCEANC2, NUDT11, PLXNB2, SNAP91, CCL4, NIPA2, ADH1C, TCF12, BMAL2, NCF1, SLC35F2, DGAT2, PARP3, CBX6, GNG2, ATP6V1D, CENPN, BAALC, TLN2, DZIP1, GPRASP3, AMH, GOLGA2, C19orf38, TBCCD1, SUGP1, ULK1, PDCD6, AP1S1, ATP1A1, BHLHE40, ZNF844, CD7, TTC12, THOC6, GALR1, EXOSC4, EPC2, PTPN18, TM4SF5, ZNF827, SMC5, HABP2, RCAN1, SPATC1, CIZ1, TASOR2, SMIM7, FDXR, ZFC3H1, CDK10, MTMR7, DRC4, ANAPC16, RAP2C, TMEM44, BCL2L13, PLCE1, PCLO, HLA-F, RHOBTB2, UBXN11, ARHGEF10, INTS3, MRC1, F2RL2, TNFSF11, MSX1, ST6GALNAC2, RPL3, PRKCA, SYNGR3, INPP1, POLA1, HIVEP3, IL15, TUFT1, CAMTA1, VAMP3, IFI16, SAYSD1, HADHA, TMBIM1, CSNK2A2, RIN2, DYNC2I1, MTO1, CX3CR1, FGL2, XPO1, SPATS2L, IFI27L2, NRARP, DNAH7, UBAC2, TEX30, GIN1, IFITM3, BTLA, MBD5, TTC28, TIRAP, ITGA4, ALK, RPP30, C20orf141, SCIN, AMPD1, C9orf152, ATE1, CKS2, HSPA4, HPCAL1, ITGAV, GCA, ARRDC4, ARFGEF2, PPIB, ACO1, TMEM14C, PRDM1, MXD1, MLKL, USP21, CADM1, CHRNB2, SLC25A38, ESS2, SPTBN2, ATL3, FNTA, PLEKHA2, MEIS3, CD84, PI15, TACR3, AK8, LSM3, HLA-B, TGM2, GRIK3, STK32A, CTPS1, NIPBL, CLCN3, SCML4, NUDT9, NOCT, RAD54B, DLG5, INVS, TMA7, AP1S3, DUSP1, RREB1, NDE1, BEX3, FASLG, OXSM, RAC1, ADNP, UTP25, CD53, FNDC3B, GLYCTK, PGLYRP1, PEX5L, HLA-DOA, DNAJB13, ZNF34, S100A8, ASGR2, CDCA8, DAPK1, NHERF4, ABI1, PAPLN, CEBPB, UHMK1, SELENOM, TSPAN13, MSH2, SRSF10, SACK1F, ALDH3A2, NFAT5, NSMAF, DTNBP1, PTCHD4, UBIAD1, CENPC, RAP2B, VKORC1, AQR, CD86, TIMELESS, PHF7, TSLIG3C, TAF6, CDS1, EFCAB3, DPP3, SERPINE1, HYCC1, YWHAG, ZBTB22, FAM241B, HSPD1, CFH, GNA15, MRPL12, USP24, ACADL, CELSR1, RAPGEF4, GPR83, VSX2, ELK3, PLOD1, TES, HAUS5, RBM38, BMERB1, CCNE2, TESMIN, PHB1, DNASE1L3, PIK3R6, PPIC, TMEM222, CYBA, MGAM, SCLT1, TTLL12, NXT1, HGF, SPRR3, AKR1C4, CEP89, ACHE, SLC6A18, GALNT2, LAGE3, CBY3, NFKB1, OGA, HEMK1, FHIT, RALB, ERG28, CPEB2, FGFR1, HOMER1, FZD6, NALF2, PRDX6, LAMTOR3, TLE2, TK2, CMTR1, ABCF1, TUBA8, KDM4C, ENTR1, PPP3CC, ITPR1, VPS8, SNX27, GID4, SPTSSA, LMNTD2, MCM7, POU2AF1, HOXC5, C5, MTRES1, HNRNPF, CCR6, CLEC2B, SOCS1, ZBP1, JUN, TEX28, PLOD3, USP15, FEZ2, AGO2, MGAT1, FMC1, REPS1, PHACTR1, KNTC1, SLC30A4, CENPW, CDK11B, TP53AIP1, TRIM59, TSEN15, KCNN3, PATJ, YAF2, XRN1, UGT2B17, ECD, GZMA, FZD5, SCLY, GPATCH4, TEKT4, GEMIN8, STARD4, INCENP
Column: 41467_2021_22975_MOESM7_ESM.xlsx-4_Genesets_used-Unnamed_94
Caption: the core eTreg cell genes, including BATF, CCND2, CCR8, TNFRSF18, and VDR, (Supplementary Data **4**)  Supplementary Data 4

Genes (314): ZBTB11, CC2D1B, RHOH, BCAT1, IL4R, HLA-DMA, PKDREJ, DALRD3, CLTCL1, TNFRSF12A, RFC2, TJAP1, INSIG1, STK25, CEBPA, RDH10, PFN2, PORCN, CRIPTO, DAZ1, HNF1B, ERF, MAN1A1, MAP10, HAPLN3, MZB1, FGGY, CAMSAP2, CCNT2, VAMP7, LYG2, RBMXL1, DISC1, RNF38, CD72, CNTD1, AHR, RUNX1, CHST1, ADA2, ANXA4, TROAP, SPARCL1, TRMT13, SARS1, ARNT, PTGR1, SGK1, SETBP1, ATXN1, NCOA7, CFAP418, EDN3, GRAMD1B, HGH1, FHL3, GUCA1B, IFITM3, TRIM34, PAPOLA, TNFSF13B, AFG2B, SLURP1, TBCEL, IGBP1, SLC52A3, LETM1, AP2A2, ABTB2, CDH20, CITED4, PSTPIP2, TRIM24, ARL1, DGKG, PRRC2B, CSGALNACT1, GRK1, IRGM, AMTN, PON3, ITPR3, MUC13, SLC35D1, DNAJC3, ST3GAL6, TMEM41A, TMCC2, TUBB2B, DDX39A, PRSS16, NT5E, SPIB, ZNF296, CDC42SE2, IGFBP3, PNPLA7, OXT, HNRNPA2B1, DPP4, EIF3A, RYR1, ZFYVE9, C6orf120, AKT1, LXN, MID1IP1, RAPGEF1, ERLIN1, DNAAF4, NUP205, ZFAND3, NFX1, DUS1L, MAGED2, ENO2, RALA, STAP1, HS3ST3B1, BUB1B, COMMD3-BMI1, TTC3, DCSTAMP, CRK, MCM6, CDK17, GSTO1, UQCRQ, RPS28, GOLGA7B, TLR7, PMAIP1, C1orf53, MTCL2, PPM1J, APOBEC3B, RORA, PPCDC, GPR15, GARIN1B, RGL1, IL10, RNPS1, BCL11B, RNF130, ISG15, SLC49A4, SYT11, SLC27A5, TLR1, KCNIP3, EPSTI1, EGR1, ARPC1A, AHNAK, WDR3, TNFRSF4, TRMT10A, NDUFAF1, SHBG, KPNA2, MAFG, MB21D2, FNIP2, CCS, GNG7, IL6ST, GPR83, TMF1, ANKIB1, EGR2, NPL, XYLT2, ASPA, MAST4, OMA1, WDR13, IRAK3, PHPT1, CA14, LEPROTL1, NRP1, AKR1B15, BACH2, IFIH1, LAT2, PEAR1, SGF29, PLAUR, SLC25A5, CCDC172, FSCN1, MRPL16, MED18, MXRA7, EMD, KAT6A, C16orf54, FXN, CYB561, SNAI3, TTLL13, TPST2, NPRL3, GRHPR, IL16, MGAT5, CNKSR3, YWHAE, IFT22, MAP4K3, PALLD, LRFN3, WNK1, FOXA1, AAK1, POLE, PTBP3, ESAM, VCP, MED15, ARHGAP26, OSR1, ISCA2, THUMPD2, FAS, SOX4, ARHGAP45, MYH7B, AK2, TPPP, MCOLN2, ZFX, TTN, CD55, H1-4, RCBTB1, TTC27, RNASE2, NAB2, SLC24A3, DPY19L3, KLRK1, CD81, ZFP28, GFRA1, LYRM7, UBE2J2, TRANK1, CASKIN2, ARHGEF2, EPHX1, PKD1, CEACAM1, PPFIA4, TAX1BP1, SCAMP1, CHCHD1, NOB1, ST3GAL2, DHCR7, ITGB8, MT1HL1, PDCD5, TCEAL9, CNBD2, HLA-A, TAGLN2, TBL3, ANXA3, THBS2, NAE1, COX7A2, LIF, ELAVL3, ATP13A3, RANBP9, MTX3, USP28, IL25, ALPK3, ATG2A, FDPS, MAF, SDC4, TLL2, ALDH7A1, HGSNAT, RELN, TBXA2R, DTD1, BIRC3, CD8B, PHF11, SBK1, MTNR1B, CSTF2, HLA-DMB, DKK2, TBC1D4, MRPL19, RPL17, SRXN1, SUCLA2, ARSI, KIF12, STARD3, SLC35A4, FOXO1, DUT, PIP5K1C, IL2RA, TLCD2, IBSP
Column: 41467_2021_22975_MOESM7_ESM.xlsx-4_Genesets_used-Unnamed_95
Caption: the core eTreg cell genes, including BATF, CCND2, CCR8, TNFRSF18, and VDR, (Supplementary Data **4**)  Supplementary Data 4

Genes (310): SEMA4B, IL1RN, HILPDA, CHMP5, TRIM31, TP53BP1, ERC1, THEMIS2, TCEANC2, SHROOM4, FRMD4B, MFN2, SSX2IP, MRTFA, TERF2, MYO6, MYO1B, HSD17B7, IRF8, PITPNC1, SLMAP, CMPK2, MAN1C1, MAP3K13, AUTS2, CYTH4, NAMPT, CMTM5, NSF, CENPA, MAST3, CLEC14A, TRPM1, MRPL21, PPP1R2, STMN3, BRD2, SGPP1, PROCR, NPAS1, UPF3B, AIP, CEACAM19, HBP1, MN1, FOCAD, NFIX, TIGD3, STON1, VCP, KCNJ11, TNFRSF1B, QSOX1, NOP58, CASP4, ZC2HC1A, NHLRC3, TMEM121, LY96, NLRP3, LPL, NISCH, SPATA12, IKZF2, DENND1A, PIK3IP1, PCYT1A, SLC1A3, MCUB, ACVR2B, LRRC49, CRKL, DHRS3, CTSS, LYZL4, MAP7, RAB3GAP2, RNASE4, ARL6IP6, CYB5R1, CDON, SCD, NPRL3, KIAA2013, CMC2, BRF2, DEPDC1, OCM2, LY86, PLAU, LCP2, THOC3, FITM2, C16orf90, H2BC26, ZC3H6, PABPC1L, HIPK2, TAS2R9, CD38, ADAP1, TMEM17, ID4, NAB1, CEP68, GANAB, TEKT2, MT2A, DAXX, SACK1C, CKAP5, SUPT16H, ARFGAP1, ATXN7, DAP, SEM1, GUCY1A2, PLAC8, CDC26, PENK, TOP1, GABPB1, SEC24A, LMX1A, ZUP1, SERPINH1, SNAI2, TRIM17, NEGR1, NUCB2, ZBTB32, RPUSD2, MRPL44, IL18R1, SYNE3, RNF114, RAD51D, GBP5, ALG2, ETS1, ADAM19, PLCG1, MAP6D1, SYF2, SOCS2, PTPRO, SAP30, CD40LG, RAD17, RUNX3, PREPL, CCDC90B, CFAP251, DYNLT3, PLS1, HRH2, HAUS5, SPATA6, MCF2L, DENND3, MRPL24, TGFBR3, B3GALT2, TPD52, ALCAM, NTRK3, BNC1, AHCYL2, MID1IP1, RSPH6A, NME6, N4BP2, CRPPA, CTSL, CYP51A1, DISP3, KBTBD13, SCAMP2, ASAP2, CEP55, TFPT, NEU3, CCL4, GLRX, SLC29A2, TGIF2-RAB5IF, SMC4, LMTK1, GPD2, COX18, IPO5, RLIM, DNAJC21, ARPC5, CRIP1, SPAG9, CNGA1, MTFMT, YRDC, FBLN1, CMTR1, DUS1L, RPL24, TBC1D10A, CD47, HERPUD2, PLSCR1, CRYL1, SMC6, TSPYL4, MAD2L1BP, RAD1, RASGRP3, S100A6, THBD, ZNF445, STARD4, ELMOD3, SPRYD3, TARDBP, PSEN1, TMEM126B, BMP15, WHAMM, RAB3D, GPHRB, CD59, SYP, IFI44, SHTN1, MUC20, ARL6IP1, NAPG, SCML4, NDFIP2, RSAD2, FXYD5, MGAT4B, CHSY1, C11orf65, FGF20, SERPINE2, IRF2, ZNF24, AREG, HAUS1, LATS2, HSD3B2, LNX2, NTNG2, EVI2B, SACS, ATAD2B, MARK3, POLE2, FOXM1, ADAMTS13, MKNK2, IKZF5, KRT4, TRIM25, ASPSCR1, CERKL, THBS1, TNFSF14, FEN1, DKKL1, KPNA2, RBPJ, TSLIG3B, NSFL1C, SAXO6, GEM, CRH, ITGB8, TNFAIP2, WARS1, TNFSF10, ATP8B1, MSRB2, TLCD1, STT3A, CASZ1, MYO15B, MYADM, ZNRD2, PNMA8A, GIPC3, SMS, GAB3, MOK, CPT1A, SDC4, TFAP2C, MRPL50, CBFA2T2, E2F7, IL2RA, DTYMK, FREY1, HSP90AA1, TAPBPL, JMJD1C, YDJC, PLXNB2, PIP4K2B, NUFIP1, SRI, DAZ2, SLC4A5
Column: 41467_2021_22975_MOESM7_ESM.xlsx-4_Genesets_used-Unnamed_96
Caption: the core eTreg cell genes, including BATF, CCND2, CCR8, TNFRSF18, and VDR, (Supplementary Data **4**)  Supplementary Data 4

Genes (315): EIF2AK4, NPIPA1, SDR39U1, HEPACAM2, EHF, NUP58, TRIM38, NUP155, MTCL1, ILRUN, ABI2, AGMAT, DUSP8, SMAD1, SMAD6, IFTAP, CTSO, NAV3, ADPRM, MARK1, SLC1A3, TNFRSF18, MTAP, RPS6KB2, CIZ1, POT1, ABI1, CALHM2, SDHB, CFAP263, GFM1, PCYT1A, FUT9, GCFC2, CHN2, CFAP184, FOXE3, GUCD1, ZFAND2B, GLCCI1, POLR2M, C12orf57, ZNF2, DUSP6, UBE2Q1, IL1RN, FUT8, ITGA5, EYA2, SPTBN2, CAMK2A, KIF23, CDC42SE2, OTUB2, DAXX, DERL1, IGF2, PTPRJ, STON1, SLC39A4, AKAP5, DNMT1, TFIP11, PRNP, TSTD1, SLC22A17, SATB1, COTL1, TMA16, ITGAE, RPE, CNKSR3, ARHGAP17, CLDN18, RBM43, RHOQ, AP3S1, CGGBP1, CNNM4, SNX9, ECT2, CD79B, SUSD2, UBA5, ATF7IP, DMD, MRPS12, TBC1D17, M6PR, MYC, MBLAC1, CAPN9, IDO1, PTPN11, IKZF5, TRIM59, PKP3, LRRC8D, CENPN, PFN2, EMB, RSAD2, CDCA8, PDCD2L, REXO4, IL13, ULK1, RELL1, PHACTR2, KIZ, ARHGAP1, PSAT1, CAMSAP2, GABRG2, ARMC1, PTPN22, POLR1E, TRAPPC10, GBP5, KLC3, SLC5A10, NAE1, IER2, CRYGS, HSPA4L, BATF, IL1RAP, L1CAM, PLEK, RNF220, HLA-E, TOX2, GTF3C5, RNF41, GTSF1L, TK1, DENND2B, SMAP2, CD7, PLAC1, NOP10, PDCD5, ECD, EAPP, EPB41L3, ABCA5, SPO11, ELAVL4, RPL10, HFM1, IFIT1, SFXN2, MAP1S, IL21R, SHQ1, ANKFY1, SUOX, SP4, DUSP16, CEP68, SLC39A14, UBA7, GOLM2, GLIPR2, SYN2, PLB1, RBM28, INSM1, BTBD9, EYA4, FADS1, KDSR, VIL1, IL11RA, TNFRSF9, STAT1, CFAP418, PRKX, RUNX2, PARP1, AGBL1, RTRAF, PIGX, GSS, CALHM6, CRIP1, PPP1R3F, HBZ, B2M, CDC25C, BMAL1, STK32A, RGP1, THSD7B, ANLN, FXN, LIPC, CCDC136, UBASH3A, MORF4L1, FKBP11, TIMELESS, PLAC8, FOXP3, PCSK9, POPDC1, SAYSD1, ST6GALNAC5, ZNF397, CLTB, PHF8, ACTN1, DAZ3, PRDX1, N4BP1, TOP3B, SAP30, CD46, TAS1R1, TMEM140, RP9, AHRR, ZAP70, KLK13, MRPL44, TGM6, NHERF2, EHD4, ETS1, ICOS, CD44, PGS1, ZNF333, STOML2, STK10, S100A6, RHBDD1, ITK, SNRPA1, NIT2, AP3D1, FLVCR2, PTH2R, GPR19, CD248, TUBGCP2, SHARPIN, RHBDL1, TP53INP1, HSPA8, GPR180, RGCC, CD180, C1QB, LAMC1, MSRA, TRIM11, OASL, PAGR1, TMEM161B, ZNF251, PCDHB12, DLG2, MYO5C, HSD17B11, SRPRA, CLU, RAB43, SRL, TRMT44, TAGLN, HLA-DQB2, EXOSC9, ADAMTS16, CDK13, WDR74, NIP7, CD83, H2AC6, ARNT2, ADCY7, NRK, SNTB1, SEC23B, CDKN1A, WASHC5, KIF17, P2RY10, RRAGC, IFI6, VAV3, NAT1, CBX2, PNKP, HEATR5A, ST8SIA4, PRAM1, DCP1B, SLC25A51, MAML1, ABHD16A, ADIPOR1, TRIOBP, SQOR, CACNA1A, EML5, TCEAL1, JKAMP, NPLOC4, CDH15, TSHR, WT1, GTPBP6, IER3, MGAT4B
Column: 41467_2021_22975_MOESM7_ESM.xlsx-4_Genesets_used-Unnamed_97
Caption: the core eTreg cell genes, including BATF, CCND2, CCR8, TNFRSF18, and VDR, (Supplementary Data **4**)  Supplementary Data 4

Genes (314): RUVBL1, FILIP1, EXTL1, CMTM5, PHKA2, UBE2L6, RFLNB, POU6F1, TOR1B, RELL1, ZNF221, B3GAT2, PLEKHS1, FYN, FST, CD40LG, PTH, SFXN4, DCTD, IL12RB1, PSMB8, VDAC3, TEC, JMY, DUSP6, SOS2, MTERF3, ABCA1, UBE2A, GABRR2, TMEM97, EPHX1, DNAJC6, BAZ1A, CCDC124, RECQL4, ADH1C, SGK1, TSPYL2, HLA-DRB1, LIAS, IL18R1, APOBEC1, FXYD5, NFE2L2, IDS, CCDC152, HSPB1, BBS2, RELB, CD2AP, RBMS2, EIF1AY, RPS29, HTR3A, BATF2, TNFSF13B, KRT18, KLK9, MTA3, TMEM260, HTRA1, SLC52A3, HMGCR, BLMH, CERS6, QRICH2, ZWINT, ETV6, AKNAD1, ERMP1, ABTB1, IKZF4, ACAT1, ARMCX1, RHOD, SULT1A1, DPY19L1, DENND2B, SOX11, CDO1, PRRG4, DNAI2, SRP19, ACTR1B, RAB7A, TRIM29, STAT5B, GBP3, CLIC1, SLC14A1, TXNIP, TBX6, H2AZ1, MX2, NT5C2, SLITRK6, CDH1, FUCA2, ZW10, CDC25A, MAF, CDKL3, VILL, PLPP3, IPO4, RPL10L, CEP290, DEK, PPAN, RPL10A, CSF3R, PMFBP1, TGIF2LY, TMEM266, CXCL5, AMMECR1L, SLC23A2, CD7, RAB12, RCC1, FOSL2, RESP18, RAB29, NXPE2, ZMIZ2, HIBADH, EIF3D, INSL6, ACVRL1, SLC29A3, FBXO32, CD14, KMT2D, LMBR1L, NAAA, MYD88, PSMA3, BST2, MCM4, CTSF, KSR1, ARRB1, SELENOP, WDFY2, PLS3, PLOD3, GPR171, RBKS, ZBTB32, ZNF706, DACT1, PRICKLE3, ITK, SOCS3, MAPK12, TWSG1, DMAC2, RUNDC3B, TMEM223, LRRN2, DCLK1, PUS10, SEL1L, DNAH1, TAP1, MTARC2, HGF, TINF2, PRKAA2, NME6, NFKBIA, PDE1C, SRGN, CLCF1, RAD51C, ADSS1, MYBL1, KRABD3, CA14, NCKAP1, PARP11, CEP350, CMAS, NTNG1, MMP14, CPN2, LGMN, DAZ4, DDX4, EGR1, PKIG, BLTP3A, NPC2, BPIFB2, CNOT4, CHCHD1, SVOP, NXPE4, CENPS, CANT1, UST, TMEM121, B4GALNT4, RSU1, CHCHD7, IFITM1, SYNE1, CD80, CRISP3, SLFNL1, H3-5, CALM1, DESI1, PCK2, MREG, TAF11, HSP90AA1, LILRA2, RAB18, MGAM, CCNA2, TENT5C, MRPL32, DMTF1, OSTC, PLSCR4, P4HA1, PHF7, FAM8A1, TIMM44, ZNF239, OSBPL8, TMEM242, HADH, SMARCA2, SYT7, GMFG, ALMS1, UBE2I, IRF1, SQLE, MFSD8, MACC1, UFM1, ZNF568, MORC3, RHOB, STAMBP, PTP4A3, MEA1, PLEKHA1, PDE2A, IL6, DUS4L, FGF12, BICD1, MAP9, MXI1, CCNG2, LRP8, HAGHL, HS2ST1, SUMO4, LRATD2, USP10, LAMC1, DAGLB, NUF2, FOCAD, SSR2, TMPRSS2, HAUS8, MCTP2, TMC1, GSTP1, FH, CDC14B, ADAMTS16, SEL1L2, TAPBP, AKIP1, CAPN9, NIP7, FSCN1, EDARADD, LAMP2, ANKRD6, APOBEC3H, WBP4, FRAT2, MDFIC, GALNT3, PHF2, DHFR, KIF5C, ABCA7, C11orf16, DYRK3, CD4, WLS, CDHR5, PRR5L, BCL2L15, CDK6, DENND5A, C16orf54, TGIF2, MRPL58, GPR174, PYGL, BBS9, PJA1, SPATS2L
Column: 41467_2021_22975_MOESM7_ESM.xlsx-4_Genesets_used-Unnamed_98
Caption: the core eTreg cell genes, including BATF, CCND2, CCR8, TNFRSF18, and VDR, (Supplementary Data **4**)  Supplementary Data 4

Genes (312): RENBP, PA2G4, PRM1, MADCAM1, CNPY1, CDC25B, SLC9A8, ACVR1B, RFLNB, DDX59, THAP4, NFIA, METTL13, C4orf51, TNFAIP8, DCAF12L1, ID3, NHP2, CNR2, GUK1, CLK1, TMED4, TFDP2, USP28, DIPK2A, CPSF2, CRIM1, SLF2, ATG14, CLEC4G, WIPI1, SLC6A1, ATP5PF, SNX32, ZFP36L1, BTF3, RCC1, GADD45A, JOSD2, WDR75, RAB4A, CUBN, ATP1A3, CLN8, RYK, ZBED8, CNTLN, HERPUD1, FAM53A, RPL11, MAFG, FLNB, CDC26, LRRN3, PALS1, ADH1C, TARDBP, TIMP1, PSMB8, CTU1, DRP2, FLOT2, ZNF48, CADPS, CDPF1, TBC1D8B, HNF1A, CD274, FBXW10, UFM1, LAMTOR5, AHCYL1, PERP, CSRP2, SP3, PMAIP1, MYO1G, PARP8, PDCD4, LTA, MKRN2, ERBB3, EME2, B4GALT4, ENO2, STAT3, EMILIN3, EPHX2, TLR1, PIGT, UBIAD1, JUP, HOXB4, CLGN, CXCL10, PSEN1, ATP2B4, NECTIN2, SCAF4, WRN, RBM12, CD38, SIT1, PEX6, AKAP12, ESF1, NPTX1, CFAP43, PML, PLPPR4, ARF6, DNAJB2, MX2, IRF9, HACD2, SULT1C2, NSFL1C, SERPINE2, UNC5CL, TMC6, RPS6KA5, NINJ1, NEK5, SYT1, XAF1, TET3, EIF4E2, CXCL9, SCRN3, CHD9, BANK1, FAM78A, RIC3, TFF2, PTGS1, CCDC33, ZNF652, UBE4B, SPACA3, OXNAD1, SYN1, ITK, IRF1, IGFBP7, GP5, AVPI1, LDLRAP1, SH2D1A, BEX2, RIMS1, BCL3, RAB38, MXRA5, RHOT2, NXNL2, ETS2, GIMAP5, TAF4, LTBP3, PAX8, STT3B, CD81, QTGAL, LPO, OGFOD2, IGIP, PSEN2, EMILIN2, SP110, EIPR1, DHRS3, AHR, MAPKAPK5, GALNT16, MYOM1, ATRN, CRMP1, GLG1, PGAM1, LDAF1, CTBP1, FBXO32, GBP2, SFXN2, ADAM18, UBTD1, FOXP4, LCLAT1, OCM2, IMMP1L, SNX3, PDCD1LG2, IGFBP4, TWIST1, ID2, PPP1R1A, CIMIP1, ICOSLG, SURF4, TRPC1, ROR2, SRA1, SLC2A2, IKZF4, DPM3, PKMYT1, SRL, CSPG5, CSTF2, INAFM2, AK3, ADGRF1, MGP, LTB, ITM2B, PYCARD, GEN1, MCTP2, TCIRG1, MBIP, ERLIN1, DAGLA, ERBB2, IFITM2, MYO1E, HAUS4, STK4, DAPK2, MEIS2, POLR2H, ARSB, AXIN1, ACAT2, TNFSF9, SGO2, CDK5RAP2, SNF8, RNASE1, LRRC8D, KCTD12, YAF2, HMGCS1, SOCS1, LTB4R, STARD10, GGPS1, GADD45B, KCNT2, FKBPL, HSPA8, AGPAT4, TNFRSF12A, TMEM14C, PRNP, NDUFA8, GFI1, CMA1, LYSMD1, MACROH2A1, MKNK2, LSM12, GBP7, PTGR3, HPX, TEAD1, PLPP1, RNF144A, TBL2, IL1R2, SETBP1, CHST11, CD58, B3GALT4, NLRP3, ARL3, AKAP1, RBM6, PTS, EXPH5, LARS2, ABCD1, BID, GCNT1, XRN2, TAT, MFF, TIMM23B, MCM8, CBX5, EPHX1, EPSTI1, NCAPG2, F2R, PLEKHA1, TPD52, GRM8, MAP3K7, ATP8B4, ZNF398, USP22, FOXH1, SORCS3, MRPS18B, MYF6, SMARCD2, RELL1, RAB3D, RPA3, C14orf93, RAP1GAP, EGR2, LAPTM4A
Column: 41467_2021_22975_MOESM7_ESM.xlsx-4_Genesets_used-Unnamed_99
Caption: the core eTreg cell genes, including BATF, CCND2, CCR8, TNFRSF18, and VDR, (Supplementary Data **4**)  Supplementary Data 4

Genes (311): EBI3, CHCHD4, SLC35A4, OSBPL3, MAGI3, RTP4, COMMD1, DGLUCY, NELFB, SOAT2, TBXAS1, GIMAP2, CD38, PABPN1, MXD1, EPB41L5, BEX3, MIDN, GMNN, IL7R, TBC1D2B, PDIA4, ZNF219, AUNIP, DCAF13, BABAM1, NFKBIE, ZNF148, SLC38A4, CCNA2, SAMHD1, KCTD14, LRRN1, SEPTIN12, ATP6V1G1, TRAPPC1, RIMKLB, TIFAB, NFE2L2, TSPAN5, SDHC, PMF1, STK38, PKP1, MPL, PLCG1, GATM, TNFAIP2, KYAT3, NRN1, APC, CPEB2, SPTY2D1, MAP2K1, GK5, ST6GALNAC6, DSG4, MAL, MTA3, MON2, OCLN, GEN1, GRIN3A, PCBD2, ARHGEF12, C16orf78, FGL2, CRTAC1, TBKBP1, CSGALNACT2, CEACAM1, TIMM9, ANKRD33B, HRH2, DCAF11, XRCC6, GADD45G, ADCY4, ABCA5, PCYT1A, MYO19, COMT, CDC45, COL6A2, ORAI2, BLMH, CAPN10, JCHAIN, C3orf38, DLGAP5, APOBEC1, DGKE, PSMA8, SOCS2, PLA2G12A, SCNN1B, LRRC61, MBOAT7, CCR2, LIX1L, SLC9A6, WASHC3, ZNF461, RNPS1, IL1RAP, KDM5D, CHML, MPP1, FEM1A, ESD, NDUFAB1, NME2, PRLR, SLC43A3, CDT1, DHX40, RB1CC1, PARP3, PRKRA, NFKBID, HECA, SNRPC, PDE7A, MAFA, FBXO32, OLAH, MUC1, ZBTB26, BORCS7, CD80, SBK1, JUNB, TRIP4, VPS54, PKD2L1, TUBG1, CTSO, ZBTB35, ENPP5, CDK1, USP13, LAMP5, JAK2, SPATS2L, NLRX1, NPTN, REX1BD, ASPA, EI24, IFI44, MED7, ERAP1, RPS5, CDK2AP1, ENTPD6, LCLAT1, SEMA7A, PRDM1, CHST1, SAMSN1, AMPD3, ERH, EDN2, CSTA, AP1S2, IFRD2, IL33R, SAPCD2, RPA3, RAP2A, KLHL40, RASGRP1, TSR1, NT5DC3, PDCD4, ZCWPW2, H2BC18, MAML2, PLIN2, CDH19, POLQ, CD58, TTC22, RPL12, TJP1, MN1, ENO1, AK4, GALNT3, TIMP4, CXorf58, TEX2, CCL13, TCEANC2, PHTF2, GSTM2, KANSL2, PTHLH, PTPRJ, NEB, SEPTIN6, COX18, LRRC23, PIK3CG, CD47, TMEM132C, CENPC, SLC31A1, UNC5CL, DHRS7B, GZMA, USP27X, MAN1A2, ST3GAL3, ACSL3, TNFAIP1, SH3RF1, RPUSD2, LRRC58, IRF7, MXRA8, LYPD6B, PDZD2, COG1, PTPRCAP, SNRPA1, ACTG1, MARCHF7, H2AC15, BLCAP, PHF20L1, IFI27, TOX, MAPKAPK2, IL21, KRTAP1-3, ISG20, REXO5, GTF3C4, UBE2B, CHL1, NFKBIL1, GCNT1, MYO1F, CRTAM, WDR46, PERP, CASP8, GPC4, UBE2D3, LPL, HSH2D, COA3, SLC38A9, LAPTM4A, GDA, ZNF18, UPB1, BMP10, UBE2T, MCTP2, THNSL1, EIF1AD, TNRC6C, TMEM183A, CA14, ADAMTS1, SPDYA, CAPN11, SPESP1, NCS1, SUCLG2, NYNRIN, EPAS1, FKBP5, HDGF, ZNF483, TXNDC9, TCF3, REP15, PXYLP1, RFX5, IMMP1L, TSPAN7, POLR3K, CNKSR3, SLC66A2, PTGDS, MMD, WBP1, MAP3K8, HSF2, C1orf115, MOB3B, BLNK, SNRNP40, RASSF8, CD83, TP53INP1, USP48, TRIM59, PRPF3, LCK, IFIT1, IDI1, ALMS1, WIPF2, STAT3, RNASE6, AIMP2, MCCC2
Column: 41467_2021_22975_MOESM7_ESM.xlsx-4_Genesets_used-Unnamed_100
Caption: the core eTreg cell genes, including BATF, CCND2, CCR8, TNFRSF18, and VDR, (Supplementary Data **4**)  Supplementary Data 4

Paper: PMC8113485 (part 9 of 23)
